Paper: PMC6089677
Source: Rummagene, which extracts columns of genes from supplementary tables. Genes are given as human symbols even where the study used another organism, and not in the table's order.

Column: v1.xml-Table_1-Receptor
Genes (12): ASGR1, CCR2, CD14, CD4, CD44, CXCR4, EGFR, ERBB2, ICAM1, KDR, LRP1, PECAM1
